Source: Rummagene, which extracts columns of genes from supplementary tables. Genes are given as human symbols even where the study used another organism, and not in the table's order.

Genes (6): RPS19, RPS17, RPS21, RPS18, RPS20, RPS16
Column: micromachines-14-01119.pdf-2-tion_resuSlt1s5

Paper: PMC10301426
